Paper: PMC1557674 (part 2 of 4)
Gene lists read by software from the paper's tables and supplementary files (Rummagene). Names were converted to human gene symbols, whatever the organism studied; row order is not kept.

Column: 1471-2105-7-290-S1.xls-Blad1-Unnamed_33
Genes (44): ABCF2, ABI2, ADGRG1, AIF1L, AQP1, ARHGAP32, BEX3, BMP1, CAVIN2, CD93, COBLL1, CTSW, DAB2IP, DNM1, DPPA4, EVC, FAM167A, FCER1A, FERMT2, GNG12, GPT2, HOXB2, KYNU, MAGI1, MAP1A, MDK, ME1, MMP2, MYRF, NKD2, NPDC1, PARP8, PMP22, POLR3F, SERPING1, SLC22A3, SLC35G2, SMO, SPARC, TARP, TCEAL9, TM4SF1, UNC13B, ZNF521

Column: 1471-2105-7-290-S1.xls-Blad1-Unnamed_34
Genes (60): ABCF2, AHSP, AKAP12, ANKFY1, ARSF, BACE2, BAG3, BEX3, CALCRL, CANT1, CAVIN1, CD200, CLEC2B, COBLL1, COL6A1, DTX3, ELAVL2, EPS8, EVC, FAM171A1, FAM241B, FASN, FERMT2, FGL2, FLT3, FNBP1L, GCNT3, HLA-DQA1, IGSF1, IRS1, KIFC3, LAPTM4B, LTK, MAN2A1, MDK, MFAP4, MIEN1, NEBL, NKX3-1, NPDC1, PPBP, PRDM2, PYGM, RANBP9, S1PR4, SEPTIN5, SERINC5, SERPINA12, SHROOM2, SMARCD2, SNCAIP, SPINT2, SPRY1, ST3GAL6, SYNJ2, TBX3, TFPI, TRH, UBE2E2, WDFY3

Column: 1471-2105-7-290-S1.xls-Blad1-Unnamed_35
Genes (59): ADAMTS15, ADGRA2, ANPEP, ARL4A, CAV1, CBLB, CCDC50, CD34, CKB, CLIP3, COG8, CRIP2, CST7, EPB41L2, EPS8, FOXC1, FSTL1, GABBR1, GABRE, GCAT, GOPC, GPC4, GPT2, ICAM1, IL1R1, LAMA3, LAMA4, LAMC2, LMO2, MAP1A, MFAP2, NKG7, NLRC5, PARP12, PDE3B, PER3, PITPNC1, PLEKHA4, PRTFDC1, PSG1, PTGR1, RAB31, RAB34, ROPN1L, SCN2A, SLA, SRC, ST3GAL5, SULF1, TACSTD2, TCF7L2, TFR2, TMPRSS4, TPSB2, TRUB1, TSPAN8, UNC13B, USP31, ZNF521

Column: 1471-2105-7-290-S1.xls-Blad1-Unnamed_36
Genes (117): ABCA5, ADAMTS1, ADGRG1, ADM, AGR2, ANTXR1, ARHGAP22, ARHGAP4, ARHGEF25, ARSF, AZU1, BASP1, BDKRB2, BHLHE41, BTBD2, C4A, C7orf25, CADM1, CASP1, CEBPA, CFB, COPG2, CPQ, CPXM1, CRIP1, CRYAB, CYP24A1, CYP2S1, DDX3Y, DEPTOR, DNMT3B, DOK2, DPPA4, DPYSL3, DZIP1, ELOVL2, EMP1, EMP3, EPB41L4B, EPDR1, ERG, EVC, FABP1, FAM241B, FLT3, GABRB3, GATA2, GDA, GPC4, GPT2, GULP1, GYPC, HEG1, HLA-DOA, HLA-DQA2, IL13RA2, INPPL1, IRS1, ITGB6, JAM3, KITLG, LIFR, LRP6, LTBP2, MARCKS, MATK, MST1, MUC13, NBL1, NFATC1, NFIB, NPTX2, NR2F2, NR4A1, OSBPL1A, P2RY1, PJA1, PLCB2, PLCB4, PLPP5, POLR3E, POP1, PPARGC1A, PPM1E, PRTFDC1, PSD3, PTPN14, PTPRH, RAB7B, RAG1, RIN3, RIOX2, RNASE2, ROBO3, RPS4Y1, S100A10, SARDH, SH3BGRL2, SLC22A15, SLC40A1, SNCAIP, SPINT2, SPRR1B, SPRY2, SRC, STK32C, TMEM47, TPSB2, TSPAN13, TSPAN4, UBE2E3, UGT2B7, VTCN1, WNT5B, ZAP70, ZEB1, ZNF106

Column: 1471-2105-7-290-S1.xls-Blad1-Unnamed_37
Genes (43): AGT, ALOX5, ANGPTL4, APOA1, ARHGAP21, BCAS3, BGN, BMP4, CCNA2, CD36, CD70, COL12A1, CYP1B1, DKK1, EIF5A, ETV4, F2R, GATA2, GNLY, GPR35, GUCY1A1, HEY1, IGF2R, IL1RAP, IRX3, IRX5, KIAA1958, KLF12, L1CAM, MAGEA4, MAGEA9, MEX3B, MYO7A, PLXNB3, RASSF7, SH3PXD2B, SORBS3, TFF3, TMC4, TNF, TRUB1, UGT2B7, USP53

Column: 1471-2105-7-290-S1.xls-Blad1-Unnamed_38
Genes (39): ADM, AMOTL1, APOBEC3B, AQP1, CD200, CD34, CD52, CLIP3, CST7, CYP26A1, CYP27A1, F2R, G0S2, GABBR1, GFRA1, GNG11, GOPC, KYNU, LAMB3, LHFPL2, LRRK2, MAP3K6, MBNL1, ME1, MMP9, NR0B2, ORM2, PALM2AKAP2, PBX3, PLXNB3, PRKCZ, PTGR1, PVALB, RARRES2, S100A12, TBC1D4, TNF, TOX, VNN2

Column: 1471-2105-7-290-S1.xls-Blad1-Unnamed_39
Genes (81): ADA, ADAMTSL4, AFDN, APOA4, APP, AQP1, ARHGAP5, ARHGEF25, BACE2, BEX2, C1QTNF6, C1orf21, C4A, CAVIN2, CBX6, CCL28, CCM2, CD4, CD48, CD74, CD84, CLMN, CNOT11, COLEC12, CSGALNACT1, CSTA, DPPA4, DSG2, DYSF, EIF5A, FCER2, FXYD3, GABBR1, GARRE1, GNG2, GOPC, GPC4, H4C3, HCAR2, HK2, HNRNPLL, IER3, IGSF9, IL1R1, IL1RAP, IL33R, ITGA6, JAM3, KAT6B, KLF12, LGALS2, LTBP1, MAPK15, MEIS1, MGMT, MLXIPL, MMP9, MYO7A, MYRF, NECTIN1, NECTIN2, NEO1, NR6A1, NREP, NRGN, PAWR, PRXL2C, RGS10, SELL, SERPINB2, SH3PXD2B, SIRAL2, SLC40A1, SNRPN, SNX9, STARD4, TNFAIP6, TNFRSF19, TPD52, TREM1, ZNF521

Column: 1471-2105-7-290-S1.xls-Blad1-Unnamed_40
Genes (43): ARHGAP5, ARMCX1, BST1, C2, CAVIN2, CPVL, CSF1, CYRIA, DNAJC1, DOCK6, DUSP6, EFNB1, EFNB2, EPCAM, F12, FASN, GNG2, GPATCH2, GPT2, HBG1, HOXA10, HOXA4, IGF2BP2, IL1R2, INPP4B, ITM2A, KIAA1217, LGALSL, MEIS1, MFAP2, MYL9, NDFIP2, NRGN, NRP1, PALM2AKAP2, PF4, PLEKHA5, PPBP, PTGER2, SCN2A, SERPINB2, SLC2A5, SOCS3

Column: 1471-2105-7-290-S1.xls-Blad1-Unnamed_41
Genes (132): ABCB1, ABCG1, ABCG2, ADAMTS1, ADCY9, AIF1L, ALDH1A2, ALPK2, AMBP, AMOTL2, ANKFY1, ANXA1, ANXA3, ARHGEF25, BHLHE41, CALCRL, CAMSAP3, CCDC50, CCL2, CCNA2, CD36, CD59, CDK5RAP1, CEP15, CFC1, CGN, CHST12, CHST3, CLC, CLMP, CNN1, COBLL1, CRABP2, CSF1, CTSE, CXADR, CXCL16, CYP26A1, CYP27A1, DENND2B, DENND4B, DNAJB5, DSG2, ENPP1, EPHA2, ESPN, EXTL1, FBXO2, FLT3, FN1, FOXO1, FST, FUT3, GATA4, GCLM, GCNT3, GIMAP2, GLI3, GNG12, HCFC1, HID1, HTRA3, IFITM1, IGF2R, INHBA, INHBB, ITGB5, ITGB8, ITIH2, KLF12, LAMC2, LOXL1, LRP5, LYZ, MAGEA11, MAGEA2, MAGI1, MAPK15, MID1, MLXIPL, MMP16, NCS1, NECTIN3, NEO1, NLRP1, NOTCH3, PBX3, PDGFRL, PEG3, PEX6, PJA1, PLPP3, PPBP, PPM1E, PTGES, PTPRK, PVR, RBP1, RGCC, RTKN, RUNX3, SCD, SEC23IP, SESTD1, SFRP1, SHROOM2, SLCO2A1, SLCO4A1, SNAI2, SOD3, SORBS2, SPATS2L, SPRR1A, SPRY2, SRSF8, SSH2, STC2, TEAD2, TEAD3, TFCP2L1, TFF1, TGFB2, TMEM47, TMPRSS4, TNFRSF11B, TTLL3, UGT2B4, UGT2B7, UNC13B, WEE1, WWC1, ZNF205

Column: 1471-2105-7-290-S1.xls-Blad1-Unnamed_42
Genes (6): BHLHE41, CD79B, CSF2RB, MLF1, NRXN2, PRG2

Column: 1471-2105-7-290-S1.xls-Blad1-Unnamed_43
Genes (61): ABCG1, ADAM22, ADGRA2, ADM, AFAP1, ALAS2, AZU1, C2, CA1, CCL3, CCR7, CD34, CD52, CD70, CD9, CDC42EP2, CFB, CSTA, DPPA4, EPSTI1, ESPN, FAM171A1, FRMD4A, FXYD3, GATA2, GATA3, HBA2, HBB, HBG1, HEG1, HTRA3, ICAM1, IL1B, IL1RN, LAMB3, LPAR6, LSP1, MAPK8IP1, MYO6, NKX3-1, PARD3, PMEPA1, POGLUT2, PPFIBP1, SELENBP1, SLC41A1, SPON1, SPRED2, ST3GAL6, SYNGR1, SYNM, TEAD4, TGFBI, TMCC2, TNFAIP6, TNS3, TPM1, TPSB2, TPST1, VANGL1, ZNF521

Column: 1471-2105-7-290-S1.xls-Blad1-Unnamed_44
Genes (35): CACNA2D4, CCL3, CPVL, EGR1, EPSTI1, GBP1, GLS, HNF4A, IFI27, IFIH1, IFIT1, IFIT2, IRF1, IRF2, IRF7, IRF9, ISG15, LAP3, MSLN, MX1, MX2, NAB2, OAS1, OAS2, PARP9, PLSCR1, PML, RIGI, SAMD9L, SCG2, STAT1, TAP1, TNFSF10, TSC22D3, UBE2E3

Column: 1471-2105-7-290-S1.xls-Blad1-Unnamed_45
Genes (23): ABCB1, BMPR1A, COBLL1, DENND4B, DNAJB5, DPPA4, EMB, FCGR2A, FGF18, FHL1, GATA3, HOXA4, HTRA3, KIAA1217, MT1G, MT2A, MX1, MYO7A, PRXL2C, PTGER2, SLC2A5, TCF4, UNC13B

Column: 1471-2105-7-290-S1.xls-Blad1-Unnamed_46
Genes (26): ATF3, BSPRY, CA2, CLIP4, DCHS1, EGR1, F2R, FOS, FOSB, GATA3, IGSF9, JUN, JUNB, KLF4, KLF6, KYNU, MRC2, RHOB, SCHIP1, SNAI1, TMX4, TNFAIP3, TRIB1, TSC22D3, UNC13B, ZNF503

Column: 1471-2105-7-290-S1.xls-Blad1-Unnamed_47
Genes (25): BAG3, BTG3, CCR7, CDK5RAP2, CHST12, CLIC2, CLIP2, DCHS1, F2R, KLRB1, LMO4, MAML2, NECTIN1, NPTX2, PER3, PRG2, RIMS3, RTL8C, SCHIP1, SELL, SLC44A1, SORL1, TPD52, UBE2E3, UNC13B

Column: 1471-2105-7-290-S1.xls-Blad1-Unnamed_48
Genes (83): ADM, AMOTL1, APBA2, ARL4C, ARMCX1, C1orf21, CD4, CD84, CDKN1C, CLIC2, CLIP4, COG8, COL8A1, CTSF, CXCL1, CXCL3, DAB2IP, DCHS1, DGAT2, DOCK6, DOK2, DPYSL3, DSG2, DTX3, ELOVL7, EPN2, EPSTI1, F2RL1, FCER2, FGF2, FOXO1, FSCN1, GBP1, GJB1, GLCCI1, GPATCH2, GPHN, H1-0, HBG1, HP, HTRA3, IGF1R, INSIG2, ITGA7, ITPR3, LGALS2, LILRB4, LIN7A, LRP6, LTB, LTK, LY86, MAN1A1, MEIS1, MGAT3, MGST1, MYLK, MYOF, NLGN2, PARP8, PAWR, PBX1, PBX3, PDZRN3, PLGLB1, PMP22, PRICKLE1, PRXL2A, RAB34, RBPMS, SERPING1, SFMBT1, SH3BGRL2, SH3PXD2A, SMAD7, TACSTD2, TNF, TNFAIP6, TOX, TRIP6, WDFY3, ZAP70, ZNF558

Column: 1471-2105-7-290-S1.xls-Blad1-Unnamed_49
Genes (105): ACAA2, ACVR2B, ADAMTSL4, AIF1L, ANPEP, AOAH, AQP1, ARHGAP21, ARSF, ASGR2, AXL, BEX2, BMP2K, CA2, CACNA2D4, CALCRL, CAPN3, CD300A, CD34, CD93, CDH3, CDKN1C, CEACAM19, CFC1, CHST2, CLMN, COL9A2, CSF2RB, CTSD, CTSH, CUZD1, CYP2S1, CYRIA, DDHD1, DEFA4, DLG3, DNAJC6, DNMT3B, DPH1, DTX3, EIF5A, EPAS1, EPB41L2, ETV5, FABP1, FAT2, FBLN2, FCER1A, FCER2, FLT3, FNDC3B, GPM6B, HLA-DQA2, IL10RA, IL1B, IL33R, INHBA, IRX5, ITGA4, KLF4, KLRB1, KYNU, LGALS2, LMO4, LPAR6, LY86, MAF, MAGEA9, MAGI1, MAML2, MDK, ME1, MGAT3, NRXN2, PAX8, PBK, PKIB, PON2, PRPF40B, PTPRM, RAB7B, RHOBTB3, ROBO3, S100A8, SGK1, SLC41A1, SORBS1, SORL1, SPATS2L, SPRED2, SPRR1A, SUCLG2, SV2B, TACSTD2, TCEAL9, TEAD2, TFCP2L1, TIAM1, TNFAIP6, TOX, TPM1, TRIB2, TSKU, UACA, ZNF503

Column: 1471-2105-7-290-S1.xls-Blad1-Unnamed_50
Genes (60): AIF1L, AMMECR1, ARHGAP32, C7, CACNA2D4, CD79B, CD9, CD93, CSF1R, CSPG4, CST3, CST7, CSTA, CYP2S1, DHRS3, DOCK5, DPPA4, DPYSL2, DUSP5, EGR1, FCER2, FCGR1A, FLOT1, GSTM2, GSTM4, HK3, IL12A, IL1R2, IRS1, ITGB4, KLF12, KLF4, LAMB2, LAMC1, LTBP2, LY6E, LY86, MAGEA4, MATK, ME1, NAV1, NDFIP2, PRSS12, PTGR1, RAB20, RANBP9, RASSF4, RNASE2, RPS4Y1, S100A8, SCHIP1, SERPING1, SH3PXD2B, SORBS3, TNFSF13, TRAT1, TRH, UGT2B7, YAP1, ZNF503

Column: 1471-2105-7-290-S1.xls-Blad1-Unnamed_51
Genes (36): ACACB, AEBP1, AGPAT2, ATP8B1, BASP1, CD70, CLCN4, COLGALT1, CPSF1, CPXM1, DNAJC4, DYNC2I2, EFNA4, FCHSD1, HYAL3, LDB2, MFAP3, MGMT, MLLT10, NCOA5, NKX3-1, NSMF, NTHL1, PEX16, RHOBTB3, SH2D1A, SLC22A15, SSBP4, TCFL5, TM4SF1, TMED7, TMEFF1, TPSB2, UACA, WIZ, WRAP73

Column: 1471-2105-7-290-S1.xls-Blad1-Unnamed_52
Genes (9): CFHR1, DEFA4, GPC4, HBEGF, HTRA3, MRC2, NLRP2, RIPK4, TSPOAP1

Column: 1471-2105-7-290-S1.xls-Blad1-Unnamed_53
Genes (57): ADAMTS1, AHSP, ALDH1A1, AREG, ARHGAP22, BHLHE41, CAV2, CCDC50, CLEC2B, COBLL1, COL9A3, CPVL, CTSF, CYP27A1, DENND4B, DEXI, EREG, FAM171A1, FHL1, FSCN1, G0S2, GUCY1A1, HIP1, HNF4A, HOXA10, HOXA4, HOXB5, HTRA3, ICAM1, IFI16, IGSF9, IL1B, ITGA6, KLF4, LPAR6, LSP1, MEIS1, NKX3-1, OAT, PBX3, PRG2, RASSF7, SARDH, SELL, SH2D1A, SH3BGRL2, SLC22A15, SLC2A14, SLC41A1, SLC45A2, SLPI, SMOX, SPATS2L, SPRY2, TACSTD2, TNIK, VNN2

Column: 1471-2105-7-290-S1.xls-Blad1-Unnamed_54
Genes (94): ADGRG1, ADM, ANKFY1, AREG, ATF3, BASP1, BCL2, BCL3, BHLHE41, BTG2, C20orf96, C21orf91, CARD11, CAV1, CAV2, CCL3, CD69, CDKN1A, CREM, CXCL1, CXCL3, CYRIA, DDIT4, DNAJC12, DPYSL3, DUSP5, EGR1, EGR2, EGR3, ELOVL2, ETV3, FAM53C, FHL1, FOSB, GNA15, GPC1, HBEGF, HLA-DOA, HYCC1, ID2, IER3, IER5, JUNB, LTF, LYZ, MAFF, MAN2A1, MAP3K8, MARCKS, MEX3B, MRAS, NFKB1, NFKBIA, NFKBID, NINJ1, NKX3-1, NR4A1, NR4A2, PDE4B, PELI1, PFKFB2, PFKFB3, PIM2, PLAU, PLAUR, PON2, PSD3, PTGS2, RAB20, RBFOX2, RGS16, S100A10, SERPING1, SFTPB, SGK1, SKAP2, SLC22A15, SLC7A5, SNAI1, SOCS3, SPON1, SPRY1, SPRY2, THBD, TNF, TNFAIP3, TNFSF13B, TOX, TOX2, TRAF4, TSPYL2, ULBP2, YPEL1, ZNF331

Column: 1471-2105-7-290-S1.xls-Blad1-Unnamed_55
Genes (20): ABCG1, ADM, CCL2, CCR1, CLIP4, CTSL, DGAT2, EMB, EPN2, IFIT1, IL1R1, PALM2AKAP2, PLGLB1, POGLUT2, PRKAA1, SCG2, SCN2A, STX1A, THBD, TNF

Column: 1471-2105-7-290-S1.xls-Blad1-Unnamed_56
Genes (25): ALOX5AP, ANXA3, BMPR1A, COG8, EPS8L3, FLOT1, GABBR1, GDA, GNG12, GULP1, IFITM1, IL1R2, INHBA, LRP6, MEGF9, MGLL, NBL1, NEBL, NKX3-1, QPCT, SKAP2, SLC2A5, ST3GAL6, TNFAIP6, TRPS1

Column: 1471-2105-7-290-S1.xls-Blad1-Unnamed_57
Genes (52): ABCA7, ACAP3, ALDH3B2, AREG, ARHGAP5, BTG2, C1orf21, CCDC50, CCL3, CD5, CDC42EP2, CDIP1, CLASP2, COL6A1, CYTH4, DDHD1, ELF1, EPS8, FAM241B, FKBP5, HDAC10, ICAM1, IGFBP7, IL1B, LASP1, LGALS1, LIMK1, LIN7A, MX2, MYO7A, NUDT14, NUMA1, PARP8, PDE4B, PRG2, PTPN23, RANBP9, RASSF4, SERPINA12, SLC22A15, SNRNP70, SNX24, SPARC, STARD4, TACSTD2, TNKS, TNS3, TP53INP2, TRH, UBE2E3, UNC13D, VASP

Column: 1471-2105-7-290-S3.xls-Blad1-Supplementary_Table_3_Genes_assinged_to_the_respective_ICA_componenets_C_in_the_HNSCC_data_set
Caption: to 726 and 2551 genes (55%) were present in more than one component (See **Additional file 3**)  Additional File 3An excel file with all genes in each ICA component obtained for the HNSCC data  Click here for file
Genes (509): A2M, ABCG1, ACADL, ACADM, ACO1, ACO2, ACTA2, ACTG2, ACTR1B, ADAM7, ADCY2, ADGRL4, ADH1B, ADH7, AGL, AGR2, AHNAK, AHSG, AIM2, AKAP1, AKAP6, ALDH1A1, ALDH1A3, ALDH2, ALDH9A1, ALPK3, AMPD1, ANGPTL1, ANKRD1, ANKRD2, ANXA8, AP1S2, AP4S1, APBB1IP, APPL1, ARCN1, ARHGAP24, ARHGEF6, ARL6IP5, ARPP19, ASAH1, ASS1, ATP1B1, ATP2A1, ATP2A2, ATP2B1, ATP5F1C, ATP5MG, ATP5MJ, ATP5PO, ATP6V1C2, ATP8A1, AUH, BAG1, BCAS1, BCKDHA, BCKDHB, BCL3, BIN1, BNC1, BPGM, BPIFB1, BTC, C1QA, C4A, CA3, CACNA1S, CACTIN, CALB1, CALM1, CAMK2D, CAND2, CAPN3, CASQ2, CAT, CAV1, CAV3, CBX4, CBX7, CBX8, CCNF, CCNG1, CD14, CD5L, CD9, CDH1, CDH13, CDK9, CDKN1C, CEACAM1, CEBPB, CELF2, CEP68, CES2, CHEK2, CHRNA1, CHRND, CLCN4, CLDN10, CLEC2B, CNN3, CNTN1, COL7A1, COX5A, COX6A1, COX6A2, COX6C, COX7B, COXFA4L3, CPEB4, CPN2, CPNE3, CREB3L1, CRISP3, CRYAB, CST7, CSTA, CSTB, CTSH, CTSK, CTSL, CTSO, CUL4A, CUTC, CX3CR1, CXCL12, CXCL13, CXCL6, CXCL8, CYB5R1, CYLD, CYP2J2, CYSLTR1, DAB2, DAZ2, DCK, DCLK1, DCTD, DCTN6, DDX17, DENND4C, DES, DGKD, DGKI, DNAJA4, DNASE1L1, DRD5, DSG2, DST, DTNA, DUSP23, DVL1, DVL2, ECH1, ECI2, ECPAS, ECRG4, EDIL3, EFNA3, EGF, EGR4, EIF1AY, EIF1B, EIF4E3, ELF3, ELF5, ELOVL5, EMCN, ENO3, EPB41L3, EPM2A, ERO1A, ESRRG, F3, FABP1, FABP4, FAM13A, FAS, FEZ1, FGF13, FGF19, FGF7, FHL1, FST, FXYD1, G0S2, GABRG2, GADD45A, GALNT3, GAS2, GATA6, GBE1, GC, GCNT3, GET1, GLRB, GLRX, GNA15, GNAS, GNG10, GNLY, GPD1L, GPM6B, GPRC5B, GPX2, GRB14, GSPT2, GSTA2, GSTA3, GSTA4, GTF3A, GYG1, HACD1, HADH, HBEGF, HBG2, HCAR2, HCAR3, HERC3, HLA-DMA, HLA-DQA1, HMGN3, HP, HSDL2, HSPB2, HSPB3, HSPB8, HTATIP2, ICMT, IDH2, IER3, IFFO1, IGF2BP2, IGFBP5, IL1B, IL1RN, IL36G, IL7, IL9R, IRF4, ISCU, ITFG1, KANK2, KCNH3, KCNN2, KCNS3, KCTD12, KIF21A, KIF23, KIR2DL3, KLF10, KLHL41, KLK7, KRT1, KRT24, KYNU, LAP3, LDB2, LDB3, LEPR, LIFR, LMO3, LMO4, LMO7, LRCH4, LRRC8C, MAGEA6, MAP3K10, MAP3K20, MAP3K7CL, MAPT, MARCHF6, MAST2, MDH1, MEF2D, MEOX1, METTL1, MGP, MGST1, MGST3, MITF, MMP1, MMP12, MMP7, MRPL33, MT1E, MT1F, MTFR1, MTMR7, MUC7, MYBPC1, MYBPC2, MYBPC3, MYBPH, MYC, MYF6, MYH1, MYH2, MYH7, MYH8, MYL1, MYL11, MYL2, MYL6B, MYOG, MYOM1, MYOM2, MYOZ2, NCOA2, NDC80, NDUFA2, NDUFAB1, NEB, NIBAN1, NIPSNAP2, NMB, NNMT, NPAS2, NR0B1, NR2F1, NRCAM, NSDHL, NTSR1, OAS1, ONECUT1, P4HA1, PAIP1, PALM, PANX1, PBK, PDE2A, PDE4B, PDE4DIP, PDHB, PDK4, PDLIM3, PDZRN3, PER2, PFKM, PFN2, PGAM2, PGM1, PHLPP1, PHYHIPL, PI3, PIGF, PIGR, PIK3R1, PIK3R3, PINK1, PIP, PKD1, PLA2G2A, PLA2R1, PLAAT3, PLCL1, PLCL2, PLN, PLXND1, PMAIP1, POLR3H, PPP1CB, PPP1R1A, PPP2R3A, PRH1, PRKAA2, PRKCQ, PRR4, PSPC1, PTGFRN, PTGIR, PTMA, PTN, PTX3, RAB40B, RAMP1, RARRES1, RASA3, RBBP4, RBBP7, RBM7, RBMS2, RBPJ, RCBTB2, RDH14, REEP6, RGS1, RGS2, RGS20, RGS5, RHCG, RHOG, RNF103, ROBO4, ROR2, RPS12, RPS2, RPS6KA5, RRAD, RYR3, S100A7, S100A9, S1PR3, SAA1, SACS, SCEL, SCN1B, SCO1, SDHA, SDHD, SELENOP, SEMG2, SERPINB1, SERPINF1, SESN1, SFRP4, SH3BGR, SH3GLB1, SH3RF1, SHC3, SIX1, SLC12A7, SLC22A11, SLC24A3, SLC25A20, SLC25A22, SLC2A4RG, SLC35F5, SLC38A1, SLC7A11, SLC7A8, SLIRP, SLITRK5, SLN, SLPI, SMAD1, SMC5, SMOC2, SMR3B, SNCA, SOCS6, SORBS1, SPOCK3, SPRR3, SRPK3, SSPN, ST3GAL6, STAC3, SYNGR1, SYNM, SYTL2, TAF13, TAF2, TBC1D4, TCAP, TCN1, TFPI, TIE1, TIMP3, TKT, TLR2, TMEM38B, TMEM59, TMOD1, TMOD4, TNFAIP3, TNNC2, TNNI1, TNNI2, TNNT3, TOP2B, TPM2, TRAPPC2B, TRIM9, TRNAU1AP, TSPAN7, TSPAN8, TSPAN9, TSPYL1, TSPYL5, TST, TUSC3, TUT4, TXNRD1, UBE2B, UBE2M, UQCC1, USP38, USP47, UTP11, VDAC1, VEGFC, VIP, VPS13D, VTN, VWA1, VWA5A, WNT5A, WWP1, XRCC4, YBX3, ZDHHC11, ZDHHC13, ZDHHC9, ZNF106, ZNF165, ZNF189, ZNF518A, ZNF624

Column: 1471-2105-7-290-S3.xls-Blad1-Unnamed_1
Genes (320): ABCA2, ABCB11, ABCC8, ABL2, ABLIM1, ABLIM3, ADAM29, ADAM8, ADCY3, ADCY6, ADCY7, ADD2, ADGRE1, ADGRG6, ADGRL4, ADIRF, ADRA1B, AFF3, AGPAT2, AKAP5, AKR1E2, ALDH2, ALOX15B, ANKHD1, ANP32E, APC2, APLP2, ARNT, ARNT2, ARSL, ASB9, ATP2B1, ATP2B2, ATP6V1E2, ATP8B1, AXIN2, BABAM2, BCHE, BHLHE40, BMI1, BMX, BSG, C1QL1, C2, C9, CACNA1D, CACNA2D3, CACNB1, CALB1, CAPN15, CBX8, CCL22, CCN1, CCR9, CD163L1, CD247, CD70, CD84, CDH15, CDH18, CDKL2, CHUK, CLBA1, CNOT3, COL12A1, COMMD3, COPS7B, CPEB4, CPM, CRHR1, CRIP2, CRISP3, CRYGD, CTAG2, CTRC, CTSG, CTSV, CXCL8, CYP11A1, CYP2A6, CYP4V2, DAZ2, DCBLD2, DDX3Y, DEFB1, DIP2C, DLX4, DNMBP, DOC2A, EEF1A2, EEF2K, ELN, EML4, EPHA3, EPHB2, EVI5, F3, FAM13A, FBXW8, FGF19, FGFR1, FICD, FOXG1, FPR1, FZD2, FZD3, FZD8, GABRA2, GAS1, GATA4, GBE1, GLYR1, GOLGB1, GOSR1, GPER1, GRB10, GRM1, GRM4, GUCA2A, GZF1, GZMK, H6PD, HDAC10, HECTD2, HTR1B, IDE, IFT172, IL17B, IL17RA, IL24, IL36G, ISOC1, ITM2A, KANK1, KCNK1, KCNQ3, KIF5C, KLHL36, KLHL9, KLK1, KRT6A, LCK, LCP1, LDB3, LIFR, LPAR3, LRP11, LRP1B, LRRC8D, LRRN2, LYSET, MAP1LC3A, MAP2K2, MCF2L, MECP2, MED23, MFN1, MGST1, MICALL1, MLF2, MMP13, MMP16, MMP27, MNAT1, MOCS1, MPST, MRPS31, MTA3, MXD4, MYBBP1A, MYO15B, MYO18A, NDST2, NDUFC2, NEDD4, NEUROD2, NGEF, NME6, NOAZFP, NOL8, NOS1, NOX4, NPAS2, NPEPPS, NR6A1, NRG2, NRP2, NSD3, NSFL1C, NTRK2, OPCML, OR51E2, ORM1, P3H1, PDGFA, PDK3, PDP1, PDZD8, PF4, PFDN4, PFKM, PHLDB3, PIAS2, PIK3CB, PKNOX1, PLA2G3, PLCE1, PLEK, PLEKHA1, PLEKHH1, PLIN2, PPIL2, PPIL3, PPP2R3A, PPP2R5B, PRH1, PRKCQ, PRKCZ, PRTFDC1, PSTPIP1, PTGS1, RAB3A, RABIF, RAPSN, RASGRF1, RASSF5, RBM19, RBP2, RDH13, REG1B, RNF8, RNPC3, ROBO4, RPA1, RPL4, RRAS, RSPH3, RSPH6A, SAA2, SASH3, SATB1, SCN3A, SCRG1, SDSL, SEC14L1, SEMA4B, SERPINB2, SETBP1, SH2D1A, SHD, SKP2, SLAMF8, SLC13A2, SLC16A8, SLC17A4, SLC1A7, SLC25A32, SLC2A8, SLC30A2, SLC37A1, SLC4A9, SLC5A6, SLC6A12, SMAD1, SMARCA4, SNAI1, SNED1, SPA17, SPINK7, SPOCD1, SSBP1, SSBP4, STRN4, STX10, STX1B, SUPV3L1, SVIL, SYNGR3, TAC1, TAF4, TANC1, TAOK2, TCF15, TCF3, TGM2, TIMM8A, TNC, TNFRSF14, TNIP2, TNNI1, TPO, TRAF3IP3, TRAP1, TRIM17, TRIM69, TRPC1, TUSC3, TXK, UBAP2, USP34, VEGFC, VIPR1, VN1R1, VTN, WASF1, WDR1, WDR45, WDR5B, WNT3, ZBTB16, ZDHHC11, ZIC3, ZNF112, ZNF140, ZNF18, ZNF227, ZNF286A, ZNF449, ZNF804A, ZSCAN5A

Column: 1471-2105-7-290-S3.xls-Blad1-Unnamed_2
Genes (389): ABCC6, ACBD4, ACTN1, ADAM19, ADAMTS8, ADD1, ADGRF5, ADGRL3, ADGRL4, ADH1C, AGRN, AGTR1, AHI1, AHNAK, AKAP12, ALOX12B, AMPD1, ANGPTL4, AQP7, AQP9, AREG, ARHGAP5, ARHGEF1, ATAD3A, ATP13A3, ATP2B3, ATP7A, BAG5, BAIAP2, BCL2A1, BICD1, BIRC7, BNIP1, BOP1, BRD1, BTBD2, C1QTNF6, C4A, C8B, CAMKK1, CAPZA1, CAV1, CCDC22, CCL13, CD209, CD69, CDH15, CDH6, CDHR1, CDKL2, CEACAM3, CHEK2, CLDN2, CLDN7, CLEC7A, CLPS, CNN2, CNOT3, CNTFR, CNTROB, COL11A1, COL17A1, COL19A1, COL4A3, COL9A1, COQ8B, COXFA4L3, CPT2, CRMP1, CSF3R, CTAG2, CTSH, CTSZ, CX3CL1, CXCL1, CXCL3, CXCL6, CYP11A1, CYP1B1, CYP24A1, CYTH4, CYTIP, DAAM2, DAPP1, DAZ2, DCBLD2, DDX39A, DEFA1, DIXDC1, DKK1, DMPK, DNTT, DOC2A, DOK1, DPEP3, DPP4, DRD5, DUSP4, EEF1B2, ELL, EMC1, EMCN, EPPIN, EPX, EPYC, ERN1, ETV3, EVI5, F10, F2RL2, FABP4, FAM107A, FAM234B, FBN3, FCGR3A, FKBP10, FLVCR2, FMO1, FMO4, FPR2, FRS3, FSTL3, FZD1, G0S2, GABRA3, GALK1, GCNT1, GDF10, GFER, GJA5, GLRB, GPNMB, GPR37, GRIN2C, GRIP1, GSDMD, GSTA2, GSTA3, GZMK, HCAR2, HCAR3, HCST, HDAC10, HECTD2, HECW1, HELLS, HIF1A, HMGA2, HNF1B, HOXD13, HPS1, HSH2D, HTR2B, HTT, HYAL3, ICAM1, ICAM3, ICAM4, ID1, IDNK, IER3, IFNAR2, IGDCC3, IGFBP1, IGFBP3, IGSF1, IL1B, IL1RN, IL36G, ILK, IMPA2, INPPL1, ISLR, ITGB3, ITIH5, JUN, KCNH4, KCNK2, KCNK5, KCNMB3, KCNT1, KIAA0513, KIDINS220, KIT, KLF11, KRIT1, KRT6C, LATS1, LCP2, LGALS9, LGR4, LMOD1, LPAR3, LRMDA, LRRC17, LRRC8B, MAGEA6, MAN1A1, MAOB, MAP2K3, MAP3K2, MATN1, MCF2, MECP2, MED6, MEP1B, METTL1, MFAP2, MGST3, MIB1, MMP7, MOCS1, MPP2, MRPL19, MRPS2, MT1E, MT1X, MTCH2, MUC4, MYO1B, MYO7A, MYOM2, NEFH, NELL2, NET1, NFE2, NIBAN2, NIPAL3, NKG7, NLRP2, NMT2, NNT, NOS2, NOTCH1, NOTCH4, NPC1, NPTX2, NRGN, NUP188, OLFM1, ONECUT1, ORC1, OSGEP, OSM, P2RY10, P4HA1, PALM, PCDH8, PCF11, PCSK6, PDE3A, PDE4B, PDP2, PDZK1, PDZK1IP1, PEX10, PFKL, PFKM, PGR, PIDD1, PIK3C2G, PITPNB, PKNOX1, PKP2, PLA2G2D, PLA2G4A, PLCD1, PLEK, PLK2, PLN, PNRC1, PRKCD, PROZ, PTGS1, PTH1R, PTN, PTPRK, PTPRZ1, PYGM, RAB8A, RANBP2, RAP2B, RAP2C, RAPGEF5, RAPSN, RASL12, RASSF9, RBP2, RDH11, REN, RFX1, RGN, RGS2, RHBDL1, RHOH, RRBP1, RSL1D1, RTN1, RUNX3, RXRB, S100A3, S100P, SAA1, SAP30, SART3, SCARF1, SDC4, SDSL, SELE, SERPINA3, SETMAR, SEZ6L, SGCA, SIGLEC12, SLC13A2, SLC13A4, SLC14A1, SLC18A1, SLC1A6, SLC22A17, SLC22A8, SLC25A1, SLC28A2, SLC2A13, SLC2A3, SLC35F5, SLC39A13, SLC39A14, SLC4A2, SLIT1, SMAD1, SMAD4, SMARCA5, SMC5, SMO, SNW1, SOCS3, SOD2, SORL1, SPNS1, SPOCK3, ST3GAL3, ST8SIA3, STRN4, SULF2, SUV39H2, SYCP2, SYNDIG1, TACSTD2, TAOK2, TBXT, TECTA, TEK, TEKT2, TFF1, THAP11, THBS1, THOC2, TIMM8A, TIMP1, TMOD2, TMOD4, TNFSF14, TNMD, TNS4, TREM1, TRIM62, TRPM5, TSHB, TSNAX, TSPAN15, U2AF2, UBD, UBE2M, UBE4A, UCHL1, UCP1, UPF1, USH1C, VWF, WASF2, WIZ, YPEL4, ZFP69B, ZFPL1, ZNF544, ZNF554, ZNF585A, ZSCAN32

Column: 1471-2105-7-290-S3.xls-Blad1-Unnamed_3
Genes (25): ADAMTS3, ADH7, C5, CLCA4, COL11A1, COXFA4L3, CXCL11, DDX17, DSG1, EPPIN, HLA-DQA1, IFI6, KRT1, KRT24, LGALS3, MAGEA2, MAGEA6, MGST1, MUC7, NOX5, SELENOP, SFRP4, SHD, UPK1B, ZDHHC13

Column: 1471-2105-7-290-S3.xls-Blad1-Unnamed_4
Genes (243): AADAC, ACP5, ACSL5, ACTN1, ADAM19, ADGRG1, AGR2, AIM2, AKR1C1, ALCAM, ALDH1A1, ALDH1A3, ALOX15B, APCDD1, APOL1, APOL3, ARL6IP5, ATP2B1, BACH1, BCL3, BID, BPIFB1, BRAP, BTN2A2, BTN3A3, C1QB, C1R, C1S, C6, CASP1, CASP4, CBR3, CCL13, CCL18, CCL4L1, CCL5, CCL8, CCN1, CCN2, CD163, CD53, CD74, CD8A, CDC14A, CHMP5, CHRFAM7A, CHST1, CHST2, CLDN10, COL17A1, COL9A2, CSTA, CTSC, CTSL, CTSO, CXCL10, CXCL11, CXCL13, CXCL8, CXCL9, CYTIP, DCK, DDR2, DEFA5, DEFB1, DKK1, DNAJA4, DNAJC15, DSG1, EOMES, EPHA2, ERAP1, ETV7, F3, FANCA, FAS, FASLG, FCGR1A, FCGR3A, FGL2, FOXA1, FZD7, G0S2, GABRE, GALNT12, GCNT3, GGH, GLDC, GNLY, GSTA2, H1-2, HERC5, HLA-A, HLA-B, HLA-C, HLA-DMA, HLA-DPA1, HLA-DPB1, HLA-DQA2, HLA-DQB1, HLA-DRA, HLA-DRB1, HOXB13, HPGD, HSPA1A, HSPB8, HTN1, HTN3, ID2, IDO1, IER3, IFI27, IFI30, IFI35, IFI44, IFI44L, IFI6, IFITM1, IFITM3, IFNG, IGF2R, IGFBP3, IGSF6, IL18R1, IL2RB, IL7, IRF1, ISG15, ITGA6, ITGB2, ITGB3, KCNA3, KCTD12, KRT1, KRT24, KRT6C, KYNU, LAP3, LHFPL6, LMOD1, LTBP1, MAF, MAGEA2, MAGEA6, MAP3K6, MAPK12, MECP2, MEOX1, MFHAS1, MGST1, MICAL1, MMP1, MMP12, MNDA, MRC1, MS4A6A, MX1, MX2, MYO5C, NCK1, NELL2, NET1, NLRC5, NPTX1, NRCAM, OAS1, OGT, OSGEP, PBK, PCNA, PDGFB, PDPN, PHLDA1, PLA2G4A, PLA2R1, PLAAT3, PLAAT4, PMAIP1, PNMA1, PRF1, PRNP, PRSS3, PRXL2A, PSMB10, PSMB9, PSME1, PSME2, PTGS1, PTPRC, PXK, RABGAP1L, RAG2, RARRES1, RB1, REG1B, RGS1, RHOG, ROBO1, S100A12, S100B, SAMD9, SASH3, SERPINA3, SERPINB3, SERPING1, SLA, SLC22A17, SLC25A18, SMAD1, SMR3B, SNCA, SOCS2, SOX15, SP110, SPOCD1, SQLE, STOML1, TAF2, TAPBP, TLR2, TLR3, TNFAIP3, TNFSF10, TPBG, TRAT1, TREM2, TRIM22, TRIM69, TRIM9, TSPAN6, TSPY1, TTC9, TUSC3, UBD, UBE2L6, UNG, UPK1B, USP47, VEGFC, WARS1, ZNF165, ZNF2, ZNF71

Column: 1471-2105-7-290-S3.xls-Blad1-Unnamed_5
Genes (130): ABCB6, ABCG1, ACLY, AKR1C1, ALDH1A1, ALDH1A3, ANXA3, ANXA8, APCDD1, ATF3, B4GALT4, BCAR3, BCL3, BID, BPIFB1, C7, CALB1, CAV1, CCL19, CCL26, CEACAM7, CENPI, COL11A1, COL17A1, CRYAB, CYP26A1, CYP2S1, DBI, DEFA5, DEFB1, DHRS9, DLL1, DNAJC12, EDIL3, EGFL6, ELF3, EOMES, F3, FANCA, FGF13, FTL, FUT1, FZD7, GABRD, GABRE, GALNT16, GPX2, GRIP1, GSDME, GSTA2, GSTA3, GSTA4, GSTM3, HTN3, IER3, IL3RA, INPP4B, KAT2B, KCNJ15, KCNK1, KIF20B, KLF10, KLK6, LRCH4, MAP3K8, MARCHF3, MCF2, MMP10, MMP13, MMP7, MOGAT2, MSMB, NMB, NQO1, NRCAM, NTRK2, NTS, PBK, PDCD5, PEPD, PGD, PHEX, PI15, PLA2G4A, PLAAT3, POLB, PRB1, PRDX1, PRKX, PTGS2, PTPRK, RAB4B, RARRES1, RASSF9, RHAG, RHOB, RHOC, S100A12, S100P, SAPCD2, SELE, SEMA3C, SEMA3E, SERPINB3, SERPINI1, SKAP2, SLC20A2, SLC31A2, SMR3B, SMTN, SNCA, SNTG2, SPRR3, SSPN, ST3GAL4, ST3GAL6, TKT, TNFRSF21, TPD52L1, TRIM7, TXNRD1, UCHL1, UGDH, UPK1B, UQCRH, USP9Y, VTN, ZNF2, ZNF493, ZNF518A

Column: 1471-2105-7-290-S3.xls-Blad1-Unnamed_6
Genes (404): ABCC2, ABCC5, ACSL5, ADCY6, ADCYAP1, ADGRD1, ADGRL2, ADTRP, AGFG2, AGRN, AGTR2, AKT2, ALDH1A3, ALDH7A1, ALOX15B, AMPD1, ANGPTL7, ANK2, ANKRD2, APBA3, APOA4, APOC1, ARHGEF19, ARHGEF2, ARSB, AS3MT, ASS1, ATAD3A, ATP11A, AVPR1A, AXIN2, BCAR1, BCHE, BCL2L1, BCL6B, BHLHE40, BMP4, BNIP3L, BRCC3, BRD7, BRSK2, BTBD2, BTC, BTG1, C1QA, C1QTNF1, C4A, C7, CA1, CACNG1, CACNG2, CASQ2, CCL18, CCN4, CCND2, CCR6, CD163, CD24, CD83, CDC42EP2, CDH19, CDH23, CDH7, CDKL2, CDO1, CEP41, CFAP410, CFTR, CHAD, CKS2, CLEC7A, CLP1, CMA1, CNN1, COL10A1, COL12A1, COL8A1, COLEC12, COXFA4L3, CREB5, CRIP1, CRMP1, CRNN, CSK, CST7, CTH, CTNND2, CUBN, CUL1, CX3CR1, CXCL11, CXCL8, DCX, DDHD1, DDX10, DEFA5, DGKE, DIO3, DLG5, DNAI2, DNAJB4, DNAJB5, DNAJC12, DNAJC15, DPP10, DRD1, DRD5, DRP2, DSG1, EEF1A1, EEF1A2, EGR4, ELAVL2, ELL2, EML4, ENPEP, EOMES, EPHA3, EPOR, ESS2, ETHE1, ETV7, F11R, F2RL1, F3, FAM107A, FBP1, FEM1A, FGA, FGF12, FGF13, FGF7, FRMD4A, FXYD1, FZD7, GABRP, GAL, GAS7, GATA6, GGPS1, GKN1, GLDC, GLIS2, GPD2, GPR17, GPR171, GRAP, GRB14, GRIN2C, GRK4, GRK6, GRWD1, GSTA2, GTF2H2, GZMM, HAGH, HAO2, HAPLN2, HELLS, HGF, HHIP, HLA-DMA, HLA-DQA2, HLA-DQB1, HMGXB4, HOXB13, HOXB6, HOXD13, HSD3B7, HSPA12A, HTR4, ICAM1, ID1, IDH3G, IDO1, IGF2BP2, IGFBP3, IGFBP5, IL18, IL4, IL6, ING3, ISLR, ITGA10, ITGA8, ITGB1BP1, ITIH4, KALRN, KCNA5, KCNH3, KCNJ1, KCNJ16, KCNK2, KCNS3, KCNT1, KIF17, KIF1B, KLF2, KLK1, KLKB1, KLRC4, KRT1, KRT18, KRT24, LAMC1, LEFTY2, LIG3, LPL, LRMDA, LRP1B, LRP2, LRRC3B, MAP1A, MAP3K9, MBNL1, MBNL2, MCF2L, MCTP2, MEIS1, MFAP4, MGAT5, MMP1, MMP25, MMP7, MPDU1, MPP2, MPP3, MRPS18A, MSH4, MTSS1, MUC1, MUC13, MUC4, MUC5AC, MVK, MXD4, MYBPC3, MYF6, MYL1, MYLK, MYNN, NAALADL1, NBEA, NDC80, NDUFS8, NECTIN3, NIPAL3, NIPSNAP2, NME8, NOS2, NOS3, NOTCH1, NOX5, NPY5R, NR2F1, NRG1, NSG2, NTRK1, NUAK1, NUMA1, OLFM4, OSBP, OSM, OVGP1, PAK5, PARP4, PCBP4, PCDH1, PCDH7, PCDH8, PCOLCE2, PDGFB, PEG10, PER2, PHLDA1, PI16, PIP5K1B, PLA2G2A, PLA2G3, PLCD1, PLCL2, PLPP3, PNPO, POR, PPP2R5B, PRDM16, PRKAR2B, PRLR, PRRX1, PSMA3, PTHLH, PTN, PTPRD, PTPRR, PTX3, PYCR1, PYY, RAB33B, RAG2, RARRES1, RASL12, RASSF2, REG1B, RETREG2, RFX1, RGS13, RGS4, RNF144A, RYR1, RYR2, S100P, SATB1, SCG5, SCGN, SCN3A, SCNN1B, SDK2, SELE, SEMA5B, SERPINA5, SERPINB2, SERPINB5, SERPINB8, SFI1, SGTA, SHD, SHOX2, SLC14A1, SLC16A6, SLC17A9, SLC18A1, SLC22A1, SLC22A17, SLC22A8, SLC2A4RG, SLC2A5, SLC4A9, SLC71A1, SLC7A3, SMOC1, SNRPN, SNTG2, SOS2, SPATA22, SPI1, SQLE, SRCAP, SSPN, STMN2, SULF2, SULT1E1, SYCP2, SYNGR3, SYNM, TAF15, TAF2, TBC1D10A, TBL1Y, TBL3, TCN1, TCP10L, TECPR2, TFF3, TGFB3, TGFBR1, THADA, TLN2, TM4SF1, TMOD2, TMPRSS11D, TMPRSS15, TMPRSS2, TNPO2, TNS4, TPCN2, TRAF4, TRAPPC3, TRIM2, TRPA1, TRPM5, TSHB, TSPAN8, TXNL1, UCHL1, UGT2A1, USH1C, USP25, VCL, WARS1, WDR37, WFDC2, XYLB, ZBTB26, ZGPAT, ZMYND10, ZMYND11, ZNF311, ZNF35, ZNF449, ZNF490, ZNF536, ZNF624, ZNF629, ZSWIM8
